Paper: PMC6448858
Gene lists read by software from the paper's tables and supplementary files (Rummagene). Names were converted to human gene symbols, whatever the organism studied; row order is not kept.

Column: pone.0213069.s004.docx-0-Gene_symbol
Caption: of 75 genes and a significant >2 fold reduction of 50 genes (S1 and **S2**)  List of upregulated genes in ATP9A knock-down HepG2 cells.(DOCX)  Click here for additional data file
Genes (66): DCP2 CTHRC1 UPP1 TP53I3 PPCS ELAPOR1 PEAR1 STK17B IGFBP6 SH3RF1 LMCD1 FBXW7 CCNYL1 HBEGF CST4 ARHGDIB RABL6 GFPT2 SCFD1 TNFRSF10D ATG101 CMTM3 ASB4 SLC16A4 MATN3 BTG2 EIF4E2 SKA2 MOSPD1 NPEPPS BIN1 ACTG2 CDKN1A TIMP2 ITGA6 CCDC90B ARPC3 NABP1 DUSP1 ANXA3 QPCT SRP14 CDKN2B ATF3 H2AC6 EMP3 ITGA3 H2BC11 GCNT3 TATDN3 PEX11B F2RL1 KLRC3 CCN1 SERPINE1 SERTAD1 EBI3 RELB SDC4 ACOT9 GCNT2 COX7C ANGPTL4 IL1R1 LYVE1 HSPB8

Column: pone.0213069.s003.docx-0-Gene_symbol
Caption: mRNA expression of 75 genes and a significant >2 fold reduction of 50 genes (**S1**)  List of down regulated genes in ATP9A knock-down cells.(DOCX)  Click here for additional data file
Genes (44): SLC22A7 PNPLA7 SP5 THG1L ERBB3 CERK HEY1 IL17D CILK1 HSD17B2 CORO1A PRELID1 MACROD1 S100A9 DLX1 KLHL14 CENPM SLC25A1 CEBPA PAQR8 RBP4 LHPP NFIX SNORC GPAM PCSK9 SACK1D PANX2 ATP9A HADH CPN2 KANK4 OAF TNFSF4 HOXD1 MAPT GNG7 NR1H4 PLCXD1 ENPP3 SAPCD2 AIF1L TMEM41A ATP6V0E2
